Paper: PMC10289499
Source: Rummagene, which extracts columns of genes from supplementary tables. Genes are given as human symbols even where the study used another organism, and not in the table's order.

Column: ms9-85-2662-s001.xlsx-Sheet1-node2; ms9-85-2662-s002.xlsx-Sheet1-Target
Genes (238): PON1 POR CYP19A1 GABRA1 GJA1 PCNA ADRA1D NCF1 ADRA2C CYP1B1 OLR1 PRKCA CYP1A2 CHRNA2 SLPI APOB MAPK1 CHEK2 SCN5A IL1B TOP2A MT-ND6 ABCC1 NOS1AP CES1 ITM2C AKT1 VCAM1 NR3C1 ADRB1 DIO1 LBP CLDN4 AKR1C1 ADIPOQ TOP2B PARP1 TP53 PTGS2 NCOA2 ACACA IL1A PLAU IGF2 NKX3-1 CDK4 BCL2L1 NOS3 PLAT STAT1 HTR3A RELA COL3A1 CHRM5 PDE3A CHEK1 ABAT MMP2 CRP SLC6A3 KCNH2 PRKCD MAPK3 NCOA1 CXCL2 CCL2 BBC3 FOS CCNA2 XDH RXRB IRF1 PSMD3 LDLR OPRD1 SERPINE1 PKIA HK2 AKR1C3 DGAT2 MAP2 DUOX2 CDK2 NQO1 MMP1 NR1I3 MMP9 BIRC5 CXCL10 ADRB2 NFKBIA INSR F3 CASP8 CXCL8 PYGM IFNG PPARG CTSD CA2 LACTBL1 HSF1 GRIA2 NR1I2 NPEPPS HAS2 PRKCE GSK3B VEGFA HSPB1 ADRA1B MTTP GSR CHRM3 TGFB1 RASA1 PTGER3 UGT1A8 FASN PLB1 CYP3A4 ESR1 SERPIND1 ADRA2A ABCG2 CASP9 ICAM1 CHRM2 IL10 IL2 IL6 SOD1 SOAT1 EIF6 MET MAPK14 HSP90AA1 ESR2 CAV1 ATP5F1B PGR BCL2 MMP3 FOSL2 HTR2A MPO SOAT2 HSPA5 DCAF5 CTRB1 PRSS1 MAPK10 PPARD E2F2 CCNB1 E2F1 CALM2 ACHE MAOB CAT ACP3 SULT1E1 TOP1 OPRM1 SLC6A2 AKR1B1 ALOX5 LYZ AR RUNX1T1 FN1 IL4 CHRM1 ERBB3 RXRA RASSF1 COL1A1 BCHE JUN ELK1 SREBF1 AHSA1 SIRT1 PCOLCE MAPK8 F7 CD14 HIF1A ADH1C BAX BAD AHR RUNX2 PTGS1 LTA4H CXCL11 PRKCB RB1 SLC6A4 NFE2L2 SPP1 CHUK THBD CD40LG MCL1 CACNA1S SLC2A4 IGFBP3 NR3C2 CDKN1A DPP4 MAOA GOT1 ADH1B ERBB2 CHRM4 GSTP1 MYC TEP1 CCND1 GSTM1 EGF ODC1 HMGCR CASP3 DRD1 KDR MGAM GSTM2 SELE STAT3 CDK1 EGFR CYP1A1 HMOX1 IKBKB PPARA NOS2

Column: ms9-85-2662-s001.xlsx-Sheet2-PGR
Genes (237): EGF ADH1B MAOB LDLR SLC6A2 ELK1 MMP3 DCAF5 RUNX1T1 HSPB1 ABCC1 BAD MAPK14 SCN5A RASA1 TOP2B BBC3 CHEK1 NR3C1 CXCL8 NPEPPS EIF6 CXCL11 IGF2 MET HSF1 RXRA HMOX1 ACACA SPP1 CTRB1 SLC6A4 MAOA BCHE ESR1 CHRM5 MTTP ITM2C HMGCR ADIPOQ RB1 MAPK1 ICAM1 CYP1B1 MMP1 DUOX2 COL3A1 PRKCD PTGS2 KDR PLB1 BCL2L1 FOSL2 THBD PDE3A MMP2 CASP9 ACP3 OPRM1 ERBB3 DIO1 CYP1A1 PRSS1 IL10 ADRA1B IL2 CHRNA2 CHRM1 ERBB2 PTGER3 TEP1 AR CYP1A2 DPP4 TOP2A CDK2 IRF1 VCAM1 HTR2A MAPK8 LBP MCL1 CASP3 GSTM1 NQO1 PARP1 NR1I3 IL4 ATP5F1B MAPK10 IKBKB MAPK3 NCF1 AKR1C1 CCND1 ADRA2C E2F1 AKR1B1 CHUK JUN PRKCE AHR CAT BAX SIRT1 ADH1C SULT1E1 NOS1AP DRD1 AHSA1 HTR3A PCOLCE MT-ND6 CDKN1A CES1 NFE2L2 CHRM3 SOAT2 IL1A SREBF1 ABCG2 CACNA1S HSPA5 NCOA2 MGAM CAV1 CTSD GABRA1 HK2 AKT1 IGFBP3 CCL2 HSP90AA1 LYZ IL6 PRKCA CCNB1 CXCL10 PON1 HAS2 PPARA IFNG CYP19A1 NOS3 RELA NKX3-1 ESR2 EGFR MYC PTGS1 HIF1A VEGFA APOB RASSF1 DGAT2 OLR1 BCL2 LACTBL1 GSK3B ADRB1 ACHE GSTP1 KCNH2 RXRB PPARG COL1A1 GSR CCNA2 CRP SOD1 SERPIND1 ODC1 STAT3 GOT1 TGFB1 F7 F3 PPARD XDH POR CALM2 TP53 RUNX2 PKIA PLAT SERPINE1 SLC2A4 PYGM NFKBIA CASP8 PSMD3 SLPI GJA1 MMP9 NR1I2 AKR1C3 ADRA2A CHRM4 PLAU FOS ABAT NR3C2 CD40LG CA2 SOAT1 INSR CXCL2 PRKCB STAT1 FASN PCNA MAP2 GSTM2 CDK4 UGT1A8 CDK1 CHRM2 SLC6A3 IL1B CHEK2 OPRD1 ADRA1D LTA4H MPO NOS2 ALOX5 ADRB2 CD14 NCOA1 CYP3A4 FN1 BIRC5 SELE CLDN4 GRIA2 E2F2 TOP1
